Paper: PMC8266864
Source: Rummagene, which extracts columns of genes from supplementary tables. Genes are given as human symbols even where the study used another organism, and not in the table's order.

Column: 41598_2021_93526_MOESM2_ESM.xlsx-Suppl_Table_2-Unnamed_1
Caption: = 37 and males (n = 9) and identified 52 sex-different genes (Supplemental Table **S2**)  Supplementary Information 2
Genes (33): ADGB, CADM2, CALCA, CALCB, CEACAM5, CHGA, CHGB, CYP19A1, DDX3Y, EIF1AY, GALNT15, GRP, IL22RA1, KDM5C, KDM5D, KDM6A, NLGN4Y, NSG2, PCSK1, PNPLA4, RPS4Y1, SCG2, SFTPC, SLC24A2, SLC43A1, TBL1Y, TMSB4Y, TNR, USP9Y, UTY, VAT1L, ZFX, ZFY

Column: 41598_2021_Article_93526.nxml--Gene_name
Caption: S2. Notably, 22 (42.3%) sex-different genes were found in the Y chromosome, while 7 (**1**)  Top 40 differentially expressed coding genes between NAT and NaTAX1BP3MRPS28CNPY2GSNRAB1BMETTL10GABARAPSF3B4MTHFSZNF440CNOT3WBP2F8A1AC138969.4DDRGK1SNRPNSGTASCAMP3BDH2SIGMAR1TP53I11ZNF559-ZNF177TMEM256COX6A1FOXRED2AP000769.1TMEM136ASB3TXN2SP2ZNF670C19orf33FAM127ATNFSF12C7orf55RPS10PLA2G2AZNF700SRMS100A13
Genes (37): ASB3, BDH2, C19orf33, CNOT3, CNPY2, COX6A1, DDRGK1, EEF1AKMT2, F8A1, FOXRED2, GABARAP, GSN, MRPS28, MTHFS, PLA2G2A, RAB1B, RPS10, RTL8C, S100A13, SCAMP3, SF3B4, SGTA, SIGMAR1, SNRPN, SP2, SRM, TAX1BP3, TLCD5, TMEM256, TNFSF12, TP53I11, TXN2, WBP2, ZNF440, ZNF559-ZNF177, ZNF670, ZNF700

Column: 41598_2021_93526_MOESM6_ESM.xlsx-top40_adj_pvalue-Unnamed_1
Caption: and 2,163, 32.2% non-coding genes. The top 40 DEGs are summarized in Supplemental Table **S6**  Supplementary Information 6
Genes (39): B3GNT3, CDH3, CORO2A, DLG2, DOCK9, DPP4, ECE1, FAXC, FNDC4, GALE, GALNT7, GPM6A, HMGA2, ICAM5, LGALS3, LIPH, LRP1B, LRP4, MAPK13, MATN2, MCTP2, MXRA8, PLA2R1, PROS1, PRR15, PSD3, PTPRQ, RAB27A, RAB34, RXRG, SCEL, SHROOM4, SLC22A31, SLC4A4, SPTBN2, TENM1, TMPRSS4, TUSC3, ZCCHC12

Column: 41598_2021_93526_MOESM8_ESM.xlsx-261_IPA_cancer_genes-Unnamed_1
Caption: and function” (Supplemental Fig. S3). There are 261 genes associated with cancer (Supplemental Table **S8**)  Supplementary Information 8
Genes (255): AAMDC, ABI3, ADRM1, AGPAT1, AK6, ARHGDIA, ARHGEF33, ASB3, BAG6, BDH2, BRD2, BTBD8, C19orf33, C1orf162, C4B, C5AR2, C8orf76, CCDC136, CCDC85B, CCL4, CCT6B, CD300E, CD300LG, CD37, CD52, CD74, CDC42EP1, CETN3, CHST1, CIC, CIDEB, CITED4, CIZ1, CKLF, CLEC11A, CLIP3, CLN5, CMTM1, CNOT3, CNPY2, COL6A1, COMMD3, COX6A1, CPZ, CSF1, CSF1R, CSMD3, CSNK2B, CXCL16, CYP39A1, DAGLA, DDRGK1, DEMA1, DLEC1, DLGAP3, DRAP1, DXO, EEF1AKMT2, EHF, ELFN1, ENOX1, ETFB, EVI2B, F13A1, F8A1, FABP5, FBRS, FCGR2C, FKBP2, FOXE1, FOXRED2, FXYD5, GABARAP, GADD45GIP1, GALNT4, GCNA, GGCT, GGN, GMNN, GPS2, GRINA, GSN, GSTO1, HAUS4, HCFC1, HCFC1R1, HCST, HDAC10, HEY1, HSD17B14, HSD3B7, HSPE1, IER3, INO80B, IQSEC3, IRF2BP1, KIAA0408, LDAF1, LDOC1, LPAR5, LRRC56, LTBR, LYSET, MAP1LC3B2, MECOM, MLST8, MRPL12, MRPL38, MRPS17, MRPS28, MSC, MT1G, MT2A, MTHFS, MXRA8, MYD88, NDOR1, NDUFA13, NDUFAF8, NDUFB6, NDUFB8, NKX2-3, NME4, NOC4L, NOL12, NOPCHAP1, NPIPA5, NPIPB8, NPR1, NRM, NRSN2, OPN4, PCDHB2, PCMTD2, PET100, PET117, PFN1, PIGF, PLA2G2A, PLEKHB1, PLP2, PLTP, PNMA3, PPAN, PPP1R2B, PPP6R1, PRMT2IP, PRRC2A, PSENEN, PSMA1, PSMA2, PXMP2, RAB1B, RAB24, RAPGEFL1, RASGRP4, RASL11B, RDH14, RELA, RMI1, RNF208, ROBO3, RPL17, RPL26, RPLP1, RPS10, RPS26, RTEL1, RTL8A, RTL8B, RTL8C, RTN4RL2, S100A1, S100A13, SAMD13, SARS2, SCAMP3, SCCPDH, SELENOK, SERPING1, SETD1A, SF3B4, SFR1, SFTPA1, SGTA, SH2D6, SH3BGRL3, SIGMAR1, SIRPA, SLC10A5, SLC35A1, SLX1A, SNRPN, SNURF, SORBS3, SP2, SPC24, SRM, STK32A, STK32B, TAF1L, TAPBP, TAX1BP3, TERB1, TESK1, TFPT, TGFB1I1, TM9SF1, TMBIM4, TMEM107, TMEM11, TMEM119, TMEM141, TMEM256, TMEM42, TMUB1, TNFSF12, TNFSF14, TOMM40, TP53I11, TRIR, TSPAN13, TUBA1A, TUBG1, TXN2, TYROBP, UBXN1, UQCC5, UQCR11, VDR, VKORC1, VWF, WBP1, WBP2, WDSUB1, ZBED3, ZBED8, ZDHHC11B, ZNF404, ZNF414, ZNF420, ZNF433, ZNF440, ZNF442, ZNF559-ZNF177, ZNF563, ZNF627, ZNF628, ZNF670, ZNF700, ZNF710, ZNF736, ZNF763, ZNF780A, ZNF799

Column: 41598_2021_93526_MOESM5_ESM.xlsx-Table_S3_total-Supplemental_Table_S5_Comparison_of_LT-related_genes
Caption: genes, 440 (96.5%) are overlapping with the DEGs of NAT/LT+ vs NAT/LT− (Supplemental Table **S5**)  Supplementary Information 5
Genes (369): ACAP1, ADAM28, ADAM8, ADAP2, ADCY7, ADORA3, AIF1, AIM2, AKNA, ALOX5, ALOX5AP, AMPD1, AOAH, APBB1IP, APOBEC3D, APOBR, ARHGAP15, ARHGAP25, ARHGAP30, ARHGAP4, ARHGAP9, ARL11, ARL4C, ARRB2, BATF, BIN2, BIRC3, BLK, BTK, BTLA, BTN3A1, C11orf21, C16orf54, C1QA, C1QB, C1QC, C1R, C1orf162, C2, C3AR1, C5AR1, CALHM6, CAMK4, CARD11, CARD9, CCDC88B, CCDC88C, CCL3, CCL4, CCL5, CCR1, CCR2, CCR4, CCR5, CD14, CD163, CD180, CD19, CD2, CD209, CD244, CD247, CD27, CD28, CD300A, CD33, CD37, CD3D, CD3E, CD3G, CD4, CD48, CD5, CD52, CD53, CD6, CD69, CD7, CD74, CD79A, CD79B, CD84, CD86, CD8A, CD8B, CD96, CIITA, CLEC10A, CLEC17A, CLEC2D, CLEC7A, CORO1A, CR1, CR2, CRTAM, CSF1R, CSF2RA, CST7, CTLA4, CTSS, CXCL13, CXCL9, CXCR4, CYBB, CYTH4, CYTIP, DAPP1, DEF6, DENND1C, DGKA, DOCK10, DOCK2, DOK2, DOK3, DTHD1, EBI3, EOMES, EVI2A, EXOC3L4, F13A1, FAM78A, FASLG, FCER1G, FCER2, FCGR1A, FCGR2A, FCGR2B, FCGR3A, FCHO1, FCRL1, FCRL2, FCRL3, FCRL5, FCRL6, FCRLA, FERMT3, FMNL1, FOLR2, FPR1, FPR2, FPR3, FYB1, GAPT, GBP5, GFI1, GNA15, GPR171, GPR174, GPR18, GPR34, GPR65, GPSM3, GRAP2, GZMA, GZMH, GZMK, GZMM, HAVCR2, HCK, HCLS1, HCST, HK3, HLA-B, HLA-DOB, HLA-DRA, HLA-F, HSH2D, ICOS, IGSF21, IGSF6, IKZF1, IKZF3, IL10, IL10RA, IL12RB1, IL2RA, IL2RB, IL2RG, IL5RA, INPP5D, IRF4, IRF5, IRF8, ITGA4, ITGAL, ITGAM, ITGAX, ITGB2, ITK, JSRP1, KCNA3, KCNAB2, KCNN4, KIF21B, KLHL6, KLRB1, LAG3, LAIR1, LAPTM5, LAT2, LAX1, LCK, LCP1, LCP2, LILRB1, LILRB2, LILRB4, LILRB5, LIMD2, LRRC25, LST1, LTB, LY86, LY9, LYZ, MAP4K1, MARCO, MATK, MEI1, MNDA, MRC1, MS4A1, MS4A4A, MS4A4E, MS4A6A, MS4A7, MSR1, MYD88, MYO1F, MZB1, NCF1, NCF2, NCF4, NCKAP1L, NCOR2, NFAM1, NIBAN3, NKG7, NLRC3, NLRC4, NLRC5, NOD2, P2RX1, P2RX5, P2RX7, P2RY10, P2RY13, PARP15, PARVG, PATL2, PAX5, PCED1B, PDCD1, PIK3AP1, PIK3R5, PIK3R6, PIM2, PLCB2, PLD4, PLEK, PLTP, POU2AF1, POU2F2, PRKCB, PRSS36, PSTPIP1, PTAFR, PTPN22, PTPN7, PTPRC, PTPRO, PYHIN1, RAB37, RAC2, RAP2B, RASAL3, RASGRP1, RASGRP4, RASSF5, RGS1, RGS18, RHOH, RNASE1, RNASE6, RUFY4, RUNX3, SAMD3, SAMHD1, SAMSN1, SASH3, SCML4, SELL, SELPLG, SERPING1, SH2D1A, SH3BP1, SIDT1, SIGLEC1, SIGLEC10, SIGLEC14, SIGLEC7, SIGLEC9, SIRPB2, SIRPG, SIT1, SKAP1, SLA2, SLAMF1, SLAMF6, SLAMF7, SLAMF8, SLC37A2, SLC7A7, SLCO2B1, SLFN12L, SMAP2, SNX10, SNX20, SP140, SPAG4, SPI1, SPN, STAB1, STAP1, STAT4, STK10, TAGAP, TASL, TBX21, TBXAS1, TESPA1, TFEC, THEMIS, TIGIT, TLR1, TLR10, TLR2, TLR6, TLR7, TLR8, TMC6, TMC8, TMEM150B, TMEM156, TNFAIP3, TNFRSF13C, TNFRSF17, TNFRSF18, TNFSF8, TRAF3IP3, TRAF5, TRAT1, TREM2, TRPM2, TSPAN32, TYROBP, UBASH3A, VAV1, VENTX, VSIG4, WAS, WDFY4, WIPF1, WNT10A, ZAP70, ZBP1, ZC3H12D, ZNF683, ZNF831
